Paper: PMC9157651
Gene lists read by software from the paper's tables and supplementary files (Rummagene). Names were converted to human gene symbols, whatever the organism studied; row order is not kept.

Column: Table2.XLSX-Sheet1-FBLN5
Caption: Click here for additional data file
Genes (552): PLCG1, SMAGP, UBE2C, JAK2, C6orf47, ICA1L, CKS1B, TMEM43, C4B, VPS26A, KIF5A, GPR183, LRRC8D, IL6ST, JAM3, TOR4A, NFKB1, EPB41L2, ESCO1, TLCD3A, HELZ2, LSR, LAP3, SELENON, ARHGAP31, CDH3, RSBN1, MDN1, RPA1, FGFRL1, CD151, DOK5, LMLN, PERP, ALDH16A1, SOD2, OTUD4, RNF216, C5, CEP44, RAP1A, NQO1, PKD2, SUFU, LY96, CDK2AP2, OTUB1, C19orf33, CAPZA1, ANKFY1, SLF2, PARD3B, INPP4A, MEF2C, ZMAT3, TMSB10, PLIN3, HOXB6, FOCAD, UNC93B1, ZNF341, SRC, RASA1, TTC28, BZW1, ZKSCAN8, HLA-DQA1, TNFSF9, FNBP1L, GSTP1, BLTP3A, PPP1R13L, NR2F2, RIN1, CDK16, BYSL, CHAMP1, TANC2, CDC25C, S100A16, GUCY1A1, PDE8A, USP32, POLD4, INTS5, COASY, ARPC1A, MVD, PKN2, SSH3, EPPK1, PTTG1, ELMO2, CEP85L, APPL1, OAT, PTPRC, RAPH1, RHOD, CIB1, MTMR10, ZNF841, AGO3, ABLIM3, PNRC2, RCE1, BTN3A3, DOCK8, CKS2, NELFA, NFIA, MRPS6, UBQLN1, CLDN4, LCP2, ZXDA, MMP28, BBC3, LDLRAD4, MINDY3, ZNF777, CCDC167, RCBTB2, CAPN1, SFN, MAPK3, CCDC120, UTRN, ARFGAP3, PRDM15, CCNB1, SGMS1, CDC14A, FCGR2C, ZMYND11, RRS1, PRSS8, SSH2, GAPDH, SNX30, DHCR7, RPLP2, PRKCH, ZNF704, POLR3H, ZFX, ZNF318, BCL10, PPP2R3C, POC1A, USP37, EXOC4, JAKMIP2, ATP2B4, SMOX, ORMDL2, PPP2R2A, CNST, CHMP1A, MEAK7, SLC39A4, SOCS6, JAK1, OSBPL3, TK1, MOGS, ADGRA2, DVL1, ERBB2, RCAN1, TNFRSF12A, FHIP1B, EPS8L2, SPRN, ADAM8, BICD2, FAM110A, MYEOV, LONRF1, SORBS1, C9orf72, RARG, AFF4, STAT3, ARSB, IGFBP7, ZNF189, TMEM161B, PROS1, RELL1, NFATC3, NPEPPS, HLA-DMB, RNF5, CYP2S1, SMCO4, BTBD8, PLXDC1, SMIM22, TULP4, YAP1, S100A6, PNKD, MID1, MEX3D, FTSJ1, ORC2, RRP8, PPDPF, ECM2, EFNA4, GPSM3, ITGA9, CD83, MAFF, FRYL, ATP6V1B2, SS18L2, AKR1A1, TAGLN, EPS8L1, NT5C, KRT80, HMGXB4, NDUFAF8, LNPK, GIPC1, TOP1, SPON1, SFXN4, ANXA11, RPS29, CUL1, RNF122, GUK1, RRAS, BIK, CDCP1, PLEKHG3, ADGRE2, PRKACB, DIXDC1, IKZF2, ZBTB43, EBP, DYM, SMAD6, EPAS1, ATIC, EPS15, PFN1, SLC2A4RG, RAB11FIP2, CD74, ZNF106, ZWINT, HIVEP1, CDC40, APLP2, MVP, NCOA1, GAB1, KPNA4, CDC37L1, ZEB1, ESRP2, LGALS3, PPM1D, POLR2H, TACC1, ZDHHC7, FYCO1, FBXO42, IQGAP1, CCNG2, CACNB3, SENP2, PIK3R1, WDR17, COA3, FNDC3B, BIRC3, DPY19L3, CIITA, ZC3HAV1, ZNF254, RPS13, ADAMTSL5, JPT1, ALS2, AASS, BAX, EHBP1, FKBP7, ANO9, HELB, CD37, ID1, MPG, HDAC4, MEIS1, POLR3B, YAF2, MRC2, HRH1, STRN3, DGKH, KIAA1755, PPP1R14B, CRYBG2, ANKRD6, LAD1, ZNF33A, CDCA5, SMIM13, ARHGAP24, CTNNA1, MIDEAS, SLC16A7, NBEAL1, NUS1, CCNB2, PTPRG, LARP1, ARRDC3, FCGR2A, IL10RA, PLEK2, OSTM1, SLC6A16, MSRB2, ARHGAP5, S100A10, MBNL1, WDR44, LILRB3, GPR35, CELSR1, ZNF672, TJP3, ZCCHC2, ANKRD13A, PKNOX1, ENOX2, PIEZO1, ATP6V0A2, LSM2, GAS7, GALE, SLC75A1, SMC4, C6orf89, NIBAN2, LDLRAD3, RBMX, NAP1L1, RNF38, ITGB2, ID2, PRRC2C, OCIAD2, AUP1, LAMC2, RADX, EVI2B, A2M, OTX1, PTK6, KRT8, RELA, MAP3K14, GTF2IRD1, ANKRD36, MS4A6A, CCND1, DYRK1A, ITPR2, GK, BRD10, PLPP3, LEPROTL1, PPM1M, EML2, FAM114A2, S100A11, DISC1, SP100, PLK1, ERGIC2, ENTPD1, FIG4, TTLL12, TTLL5, EGLN3, EGR3, ST8SIA3, ZBTB24, NAIP, CHPF, FCGR1A, MYO1E, MBD2, PPP3CC, CCSER2, DRC12, PYCR2, TACSTD2, TCF4, ABHD17C, MTMR12, ST18, TMEM134, COL14A1, SRBD1, IL16, DPCD, RTKN, PTEN, MED13L, FLCN, CMTR1, RBCK1, PLS3, SHROOM4, AHCYL1, CCDC117, PEAK1, MROH6, FRAT2, PPP1R12B, ADI1, TNS1, DAPK1, CAB39, BAZ2A, IKBKE, SIGLEC10, C17orf107, GCC2, C1QB, BID, CARD19, LY6E, MYO1F, SAMD10, PAK3, SH2B3, POLH, ERG28, IL18R1, MRTFB, CSF1R, ZNF234, MRGBP, TSPO, EFNB1, HLA-DPA1, FAM13A, PDXP, TARS3, KIRREL1, KCTD9, USP53, EHD1, HIPK3, PRR15, SESTD1, PTPN12, PEMT, STK33, ABHD17B, SMG1, RRP1B, C1QA, TRIM15, ZNF483, NOAZFP, RHOG, RANBP9, CREM, OGFRL1, STIMATE-MUSTN1, MEIS2, MSL2, PITPNA, TINF2, CDK17, AIMP1, WDR46, RHOV, BCAR1, MCRS1, HERPUD1, LSAMP, NCKAP1, CAPN10, ZYG11B, RIC3, MYH11, PHLDA2, GAB2, ITCH, NISCH, SPARCL1, ANKRD44, FOXN3, WASHC2C, C4A, STX12, MLXIP, PPP1R8, MYH14, PIPOX, ACOT11, ECHDC1, TMEM139, BMP2K, RAD54L2, PAFAH1B1, THEMIS2, ABT1, ZEB2, PFDN2, RBMS3, LRRC4, GARRE1, TANGO6, HOXB5, EPC2, RNF146, RESF1, DNTTIP1, DDA1, IL17RA, DOK4, ANKRD36B, PRR5, SNX3, ABI3BP, FHIP2A, FOXM1, DYNC1I2, KIF2C, WWC2, FNIP1, HYCC2, ORAI1, DPYSL3, PLSCR4, CLIC1, PRDX5, NOP53

Column: Table1.XLSX-Sheet1-ID
Caption: Click here for additional data file
Genes (159): IL1B, PYCARD, RIPK3, H2AC12, IFNB1, PLA2G4B, CHMP6, PLA2G4C, H2AC25, H2AC4, H2AC20, TNF, CAMK2D, IFNAR2, H2AZ1, H2AC11, TYK2, PLA2G4D, CFLAR, USP21, IL33, CHMP5, CAMK2A, BIRC2, H2AZ2, CAPN1, IFNA7, VDAC3, SQSTM1, BIRC3, SLC25A4, HMGB1, H2AC7, CHMP4C, H2AC6, H2AC8, H2AJ, MACROH2A1, SLC25A5, SLC25A31, EIF2AK2, H2AC15, TNFSF10, CHMP1A, MAPK8, TNFRSF10B, IFNA8, CHMP4A, TLR3, PPID, BCL2, GLUL, TICAM1, RNF31, CHMP7, CAMK2B, TRADD, BAX, VPS4A, STAT5A, PGAM5, CASP8, PLA2G4A, IFNA4, MACROH2A2, BID, IFNGR2, TNFAIP3, STAT5B, IFNGR1, DNM1L, NLRP3, CYBB, IFNA17, VDAC1, RNF103-CHMP3, PYGL, CASP1, JMJD7-PLA2G4B, FAF1, H2AB1, JAK2, CHMP3, H2AC21, AIFM1, VPS4B, H2AB2, CAMK2G, JAK1, STAT2, STAT1, STAT3, SLC25A6, CYLD, IFNA13, FADD, MAPK10, RIPK1, PLA2G4E, IL1A, H2AC13, RBCK1, MLKL, FTL, IFNA10, MAPK9, TNFRSF10A, PYGM, STAT4, SPATA2L, CHMP4B, H2AC19, CHMP2A, PARP1, H2AB3, STAT6, FAS, HSP90AA1, SHARPIN, GLUD2, IFNA21, JAK3, TICAM2, IFNA1, CAPN2, CHMP2B, FASLG, TRAF5, IRF9, H2AC1, TNFRSF1A, PPIA, IFNA5, ZBP1, CHMP1B, SPATA2, IFNG, VDAC2, H2AC14, H2AX, SMPD1, GLUD1, H2AC17, FTH1, IFNA14, TLR4, TRAF2, PLA2G4F, H2AC16, IFNA2, TRPM7, XIAP, PYGB, IFNA16, HSP90AB1, ALOX15, IFNAR1, IFNA6, H2AC18

Column: Table3.XLSX-Sheet1-ID
Caption: Click here for additional data file
Genes (192): SSH3, MLXIP, TSPO, PKNOX1, PDXP, RIC3, PPP1R13L, RCE1, FYCO1, ALDH16A1, ZMYND11, ZNF33A, EGLN3, NPEPPS, RNF146, POC1A, MMP28, FBLN5, PEMT, SFN, GTF2IRD1, CNST, PTK6, DPY19L3, FOCAD, CCND1, ABHD17B, JAM3, CDCP1, WDR17, POLD4, HDAC4, BIRC3, LGALS3, CEP85L, RCBTB2, CLDN4, CDH3, SP100, PAK3, BAX, C6orf89, SLC2A4RG, FOXM1, CCNG2, ANKRD44, DVL1, ZNF318, ZNF672, LAMC2, ZNF189, VPS26A, ITCH, RRAS, ZBTB24, S100A6, PDE8A, FTSJ1, BZW1, JPT1, RADX, IQGAP1, ATP6V0A2, PLS3, CCNB2, IL10RA, NOP53, IKZF2, TULP4, ABLIM3, PTPN12, OSBPL3, KRT80, ADGRA2, EFNB1, PIPOX, RARG, FIG4, LY6E, MRPS6, HRH1, PKN2, EPS8L1, RNF216, NISCH, ELMO2, PAFAH1B1, STIMATE-MUSTN1, SLC39A4, S100A16, ENOX2, C5, AKR1A1, APLP2, PRSS8, ARRDC3, CELSR1, TK1, ICA1L, PLK1, ATP6V1B2, HMGXB4, CDCA5, PRR5, TMEM139, STK33, PTTG1, FNDC3B, CDC25C, CAB39, DYNC1I2, RESF1, RASA1, FLCN, MTMR10, RHOD, WWC2, ADAMTSL5, ZNF234, CAPZA1, UBE2C, ARHGAP5, RHOV, PERP, NDUFAF8, ZNF777, MROH6, FGFRL1, C17orf107, PLEK2, TMEM43, KCTD9, CKS1B, SSH2, S100A11, CKS2, WASHC2C, PPM1D, SMG1, C6orf47, CAPN1, ZXDA, CRYBG2, MYEOV, TARS3, NIBAN2, PPP1R14B, SPRN, ST18, ANKFY1, ARHGAP24, PIEZO1, MYO1E, RPA1, PLIN3, ZNF483, KPNA4, PPP1R12B, S100A10, GAPDH, EHBP1, SMC4, CCNB1, TMSB10, MEAK7, ID1, LRRC8D, POLR3H, CUL1, PYCR2, PITPNA, CTNNA1, GK, TLCD3A, GAB2, JAKMIP2, ERGIC2, YAP1, TACSTD2, KIF2C, COA3, WDR46, PHLDA2, ZWINT, C19orf33, MSRB2, PPP2R2A, LRRC4, KIF5A, TNFRSF12A, UNC93B1, SELENON
